Paper: PMC7251938
Gene lists read by software from the paper's tables and supplementary files (Rummagene). Names were converted to human gene symbols, whatever the organism studied; row order is not kept.

Column: v1.xml-Table_8-immune-response_related_genes
Genes (13): C1QA, CD52, CD74, CTSS, CXCL14, CXCL9, HLA-DMA, IGK, IL1B, IL2RG, LILRB4, PTPRC, TYROBP
